Gene lists read by software from the paper's tables and supplementary files (Rummagene). Names were converted to human gene symbols, whatever the organism studied; row order is not kept.

Genes (5): ATF4, PHGDH, PSAT1, PSPH, SHMT2
Column: JAH3-13-e032256.nxml-Table_3-Gene

Paper: PMC11010003
